Paper: PMC8963956
Gene lists read by software from the paper's tables and supplementary files (Rummagene). Names were converted to human gene symbols, whatever the organism studied; row order is not kept.

Column: DataSheet1.docx-1-Genes
Caption: Click here for additional data file
Genes (5): BOC, MME, KNSTRN, SPOCK1, GRIA3
